Source: Rummagene, which extracts columns of genes from supplementary tables. Genes are given as human symbols even where the study used another organism, and not in the table's order.

Genes (5): BRCA1, BRCA2, CHEK2, PALB2, TP53
Column: v1.xml-Table_3-Gene

Paper: PMC4707981
